Gene lists read by software from the paper's tables and supplementary files (Rummagene). Names were converted to human gene symbols, whatever the organism studied; row order is not kept.

Genes (6): BGLAP, CNR1, COL1A1, GAPDH, GREM1, LEP
Column: BMRI2022-1256002.nxml--Gene
Caption: reverse regulatory relationships were obtained. The regulatory relationships of miRNA/mRNA osteogenesis are shown in **Table 4**  miRNA/mRNA osteogenic regulation relationshipsmRNACNR1LEPMVDGREM1CDC42EP3FABP3

Genes (20): CDC42EP3, CNR1, CTHRC1, DNAJA3, F2R, FABP3, FOXO1, GPC3, GRB2, GREM1, GTF3C5, ID1, KAT2A, LEP, LGALS1, MVD, PLPP3, PTK2B, SPTBN1, TUBA1A
Column: BMRI2022-1256002.nxml--mRNA_name

Genes (6): CDC42EP3, CNR1, FABP3, GREM1, LEP, MVD
Column: BMRI2022-1256002.nxml--Unnamed_4

Paper: PMC9377928
